Gene lists read by software from the paper's tables and supplementary files (Rummagene). Names were converted to human gene symbols, whatever the organism studied; row order is not kept.

Genes (31): ELANE, FSTL3, PLPPR3, MIER2, PRTN3, PRSS57, CFD, PALM, OR4F17, GZMM, R3HDM4, PLPP2, KISS1R, HCN2, RNF126, FGF22, SPMAP2, MED16, MISP, BSG, TPGS1, ARID3A, MADCAM1, C2CD4C, PTBP1, AZU1, WDR18, SHC2, CIMAP1D, CDC34, POLRMT
Column: NIHMS517488-supplement-5.xlsx-amp_genes_annotated_GBM_txt-19p13_3
Caption: to 95 in endometrial cancer; 42% were amplification peaks and 58% were deletion peaks; **Supplementary Table 3**

Genes (5): DNAJC24, DCDC1, ELP4, PAX6, IMMP1L
Column: NIHMS517488-supplement-5.xlsx-amp_genes_annotated_GBM_txt-11p13
Caption: to 95 in endometrial cancer; 42% were amplification peaks and 58% were deletion peaks; **Supplementary Table 3**

Genes (42): ZNF497, ZNF416, ZSCAN4, ZBTB45, ZNF256, MZF1, ZNF550, ZNF606, ZNF584, ZNF530, ZNF417, ZNF154, ZNF837, A1BG, ZNF274, ZSCAN18, ZNF211, ZNF587, ZNF587B, ZSCAN22, SLC27A5, ZNF446, ZNF544, ZNF329, ZNF134, ZNF776, CHMP2A, ZNF418, ZNF324, ZSCAN1, ZNF551, ZNF586, C19orf18, ZNF671, ZNF552, ZNF324B, ZIK1, UBE2M, RPS5, ZNF135, ZNF8, ZNF814
Column: NIHMS517488-supplement-5.xlsx-amp_genes_annotated_GBM_txt-19q13_43
Caption: to 95 in endometrial cancer; 42% were amplification peaks and 58% were deletion peaks; **Supplementary Table 3**

Genes (18): KCNMB2, MFN1, TTC14, NDUFB5, DNAJC19, PEX5L, MCF2L2, LAMP3, GNB4, KCNMB3, MRPL47, ACTL6A, CCDC39, MCCC1, B3GNT5, ZMAT3, ATP11B, USP13
Column: NIHMS517488-supplement-5.xlsx-amp_genes_annotated_HNSC_txt-3q26_33
Caption: to 95 in endometrial cancer; 42% were amplification peaks and 58% were deletion peaks; **Supplementary Table 3**

Genes (8): TLN1, TPM2, SIT1, GBA2, ARHGEF39, CREB3, CA9, CCDC107
Column: NIHMS517488-supplement-5.xlsx-amp_genes_annotated_HNSC_txt-9p13_3
Caption: to 95 in endometrial cancer; 42% were amplification peaks and 58% were deletion peaks; **Supplementary Table 3**

Genes (49): OR2AE1, CYP3A5, ZSCAN21, ZKSCAN5, SPACDR, ZNF3, PPP1R35, CYP3A7-CYP3A51P, PDAP1, PVRIG, MEPCE, KPNA7, MBLAC1, CYP3A7, PILRA, PILRB, TMEM130, STAG3, TRRAP, LAMTOR4, SPDYE3, NYAP1, GPC2, GAL3ST4, PTCD1, CPSF4, COPS6, CYP3A4, BUD31, ZKSCAN1, MCM7, ZSCAN25, ARPC1B, TRIM4, CYP3A43, TAF6, ZNF394, ATP5MF-PTCD1, ZNF789, ZNF655, TRAPPC14, GJC3, AP4M1, CNPY4, ZBED8L, ATP5MF, TSC22D4, AZGP1, NPTX2
Column: NIHMS517488-supplement-5.xlsx-amp_genes_annotated_HNSC_txt-7q22_1
Caption: to 95 in endometrial cancer; 42% were amplification peaks and 58% were deletion peaks; **Supplementary Table 3**

Genes (20): PTPRB, SAXO6, CNOT2, CPSF6, CCT2, IFNG, CPM, RAB3IP, SLC35E3, IL26, FRS2, BEST3, KCNMB4, LRRC10, NUP107, IL22, CAND1, PTPRR, RAP1B, LYZ
Column: NIHMS517488-supplement-5.xlsx-amp_genes_annotated_HNSC_txt-12q15; NIHMS517488-supplement-5.xlsx-amp_genes_annotated_LUSC_txt-12q15
Caption: to 95 in endometrial cancer; 42% were amplification peaks and 58% were deletion peaks; **Supplementary Table 3**

Genes (8): IQSEC3, CCDC77, NINJ2, B4GALNT3, SLC6A13, WNK1, RAD52, SLC6A12
Column: NIHMS517488-supplement-5.xlsx-amp_genes_annotated_HNSC_txt-12p13_33; NIHMS517488-supplement-5.xlsx-amp_genes_annotated_OV_txt-12p13_33
Caption: to 95 in endometrial cancer; 42% were amplification peaks and 58% were deletion peaks; **Supplementary Table 3**

Genes (7): IKZF3, PNMT, PGAP3, PPP1R1B, ZPBP2, TCAP, MIEN1
Column: NIHMS517488-supplement-5.xlsx-amp_genes_annotated_HNSC_txt-17q12
Caption: to 95 in endometrial cancer; 42% were amplification peaks and 58% were deletion peaks; **Supplementary Table 3**

Genes (19): PDCD1LG2, CDC37L1, INSL4, RLN2, CD274, RANBP6, SLC1A1, INSL6, RIC1, AK3, RFX3, SPATA6L, PLPP6, ERMP1, MLANA, RCL1, GLIS3, PLGRKT, RLN1
Column: NIHMS517488-supplement-5.xlsx-amp_genes_annotated_HNSC_txt-9p24_1
Caption: to 95 in endometrial cancer; 42% were amplification peaks and 58% were deletion peaks; **Supplementary Table 3**

Genes (11): FJX1, PAMR1, SLC1A2, PDHX, APIP, LDLRAD3, ELF5, EHF, CAT, TRIM44, CD44
Column: NIHMS517488-supplement-5.xlsx-amp_genes_annotated_HNSC_txt-11p13
Caption: to 95 in endometrial cancer; 42% were amplification peaks and 58% were deletion peaks; **Supplementary Table 3**

Genes (18): CCDC127, LRRC14B, CLPTM1L, TRIP13, SLC6A18, SLC12A7, SLC6A3, PDCD6, SLC9A3, AHRR, TPPP, ZDHHC11, NKD2, PLEKHG4B, SDHA, EXOC3, CEP72, SLC6A19
Column: NIHMS517488-supplement-5.xlsx-amp_genes_annotated_HNSC_txt-5p15_33
Caption: to 95 in endometrial cancer; 42% were amplification peaks and 58% were deletion peaks; **Supplementary Table 3**

Genes (41): L1CAM, CCNQ, NAA10, ZNF275, CSAG2, SLC6A8, HAUS7, MECP2, PNMA3, MAGEA3, MAGEA2B, SSR4, PNMA6A, SRPK3, TREX2, MAGEA2, PDZD4, CSAG3, DUSP9, IRAK1, RENBP, IDH3G, ARHGAP4, ABCD1, CETN2, ZFP92, HCFC1, PNCK, MAGEA1, PLXNB3, ZNF185, BCAP31, TMEM187, ATP2B3, MAGEA6, CSAG1, PNMA5, BGN, AVPR2, NSDHL, MAGEA12
Column: NIHMS517488-supplement-5.xlsx-amp_genes_annotated_HNSC_txt-Xq28
Caption: to 95 in endometrial cancer; 42% were amplification peaks and 58% were deletion peaks; **Supplementary Table 3**

Genes (50): RBM8A, NBPF10, SEC22B, H2AC19, PPIAL4G, ITGA10, RUMY4, ACP6, GPHRB, PPIAL4E, H2AC21, PPIAL4A, NUDT17, GJA8, ANKRD35, BCL9, H3C15, SRGAP2B, NBPF15, POLR3C, HJV, PEX11B, PPIAL4D, FCGR1A, PRKAB2, SV2A, TXNIP, RUMY2, PPIAL4C, RNF115, NBPF14, POLR3GL, H2AC20, H4C15, H2BC18, PIAS3, PDE4DIP, NBPF11, NOTCH2, BOLA1, CD160, H3C13, FMO5, GPHRA, GJA5, ANKRD34A, NBPF9, LIX1L, H2BC21, PDZK1
Column: NIHMS517488-supplement-5.xlsx-amp_genes_annotated_HNSC_txt-1q21_2
Caption: to 95 in endometrial cancer; 42% were amplification peaks and 58% were deletion peaks; **Supplementary Table 3**

Genes (22): TARS3, SNRPA1, LRRC28, ADAMTS17, PCSK6, CERS3, SPATS1, SELENOS, TM2D3, OR4F6, LINS1, ASB7, OR4F15, PGPEP1L, ARRDC4, LYSMD4, LRRK1, CHSY1, ALDH1A3, TTC23, SYNM, NR2F2
Column: NIHMS517488-supplement-5.xlsx-amp_genes_annotated_HNSC_txt-15q26_3
Caption: to 95 in endometrial cancer; 42% were amplification peaks and 58% were deletion peaks; **Supplementary Table 3**

Genes (26): PAIP1, RIMOC1, TMEM267, FGF10, CARD6, FBXO4, TTC33, OXCT1, MRPS30, PRKAA1, CCL28, NNT, ANXA2R, PLCXD3, HMGCS1, NIM1K, SELENOP, RPL37, ZBTB35, C6, MROH2B, C7, PTGER4, CCDC152, GHR, C5orf34
Column: NIHMS517488-supplement-5.xlsx-amp_genes_annotated_HNSC_txt-5p12
Caption: to 95 in endometrial cancer; 42% were amplification peaks and 58% were deletion peaks; **Supplementary Table 3**

Genes (18): LARGE2, MAPK8IP1, CREB3L1, PEX16, MDK, ZNF408, CHRM4, DGKZ, F2, CRY2, CHST1, CKAP5, ATG13, SLC35C1, FREY1, HARBI1, AMBRA1, ARHGAP1
Column: NIHMS517488-supplement-5.xlsx-amp_genes_annotated_HNSC_txt-11p11_2
Caption: to 95 in endometrial cancer; 42% were amplification peaks and 58% were deletion peaks; **Supplementary Table 3**

Genes (20): NDRG2, OR5AU1, RNASE3, RNASE6, METTL17, RNASE13, RNASE1, HNRNPC, TMEM253, ARHGEF40, SLC39A2, RNASE4, ANG, TPPP2, ZNF219, RNASE8, EDDM3B, RNASE2, EDDM3A, RNASE7
Column: NIHMS517488-supplement-5.xlsx-amp_genes_annotated_HNSC_txt-14q11_2
Caption: to 95 in endometrial cancer; 42% were amplification peaks and 58% were deletion peaks; **Supplementary Table 3**

Genes (41): G3BP2, CXCL1, BTC, AFP, FAM47E, SDAD1, CCDC158, EPGN, RCHY1, EREG, CXCL11, PARM1, PPEF2, AFM, CDKL2, ODAPH, CXCL10, USO1, AREG, CXCL2, RASSF6, NAAA, CXCL6, ANKRD17, CXCL3, STBD1, ALB, PF4V1, MTHFD2L, SHROOM3, CXCL9, FAM47E-STBD1, SCARB2, NUP54, ART3, THAP6, CXCL8, CXCL5, PF4, COX18, PPBP
Column: NIHMS517488-supplement-5.xlsx-amp_genes_annotated_HNSC_txt-4q21_1
Caption: to 95 in endometrial cancer; 42% were amplification peaks and 58% were deletion peaks; **Supplementary Table 3**

Genes (7): SLC14A1, EPG5, SIGLEC15, ATP5F1A, SLC14A2, SETBP1, PSTPIP2
Column: NIHMS517488-supplement-5.xlsx-amp_genes_annotated_HNSC_txt-18q12_3
Caption: to 95 in endometrial cancer; 42% were amplification peaks and 58% were deletion peaks; **Supplementary Table 3**

Genes (7): COLEC12, TYMS, YES1, CLUL1, ENOSF1, ADCYAP1, CETN1
Column: NIHMS517488-supplement-5.xlsx-amp_genes_annotated_HNSC_txt-18p11_32
Caption: to 95 in endometrial cancer; 42% were amplification peaks and 58% were deletion peaks; **Supplementary Table 3**

Genes (7): GLS, NAB1, MFSD6, STAT4, NEMP2, MYO1B, STAT1
Column: NIHMS517488-supplement-5.xlsx-amp_genes_annotated_HNSC_txt-2q32_2
Caption: to 95 in endometrial cancer; 42% were amplification peaks and 58% were deletion peaks; **Supplementary Table 3**

Genes (88): PHYKPL, SLC34A1, OR2V2, GRM6, RNF130, CNOT6, PFN3, PROP1, SFXN1, CLK4, TRIM52, CANX, MXD3, ZNF346, SCGB3A1, ADAMTS2, CBY3, MRNIP, MAPK9, HK3, BTNL3, ZNF354B, FAF2, GRK6, ARL10, GMCL2, MAML1, ZNF354A, NOP16, KIAA1191, RACK1, TMED9, F12, TBC1D9B, RGS14, RUFY1, CPLX2, ZFP2, ZNF454, TRIM41, UNC5A, FAM153A, HNRNPAB, OR4F29, FAM193B, FLT4, HIGD2A, COL23A1, GFPT2, UIMC1, LTC4S, ZNF879, NHP2, ZFP62, PDLIM7, SIMC1, MSX2, DRD1, CDHR2, FGFR4, EIF4E1B, CLTB, PRR7, DBN1, DDX41, TSPAN17, RMND5B, N4BP3, ZNF354C, MGAT1, OR4F3, SNCB, OR2Y1, BTNL9, THOC3, RNF44, BTNL8, LMAN2, HRH2, SQSTM1, B4GALT7, MGAT4B, PRELID1, RAB24, HNRNPH1, DOK3, GPRIN1, RASGEF1C
Column: NIHMS517488-supplement-5.xlsx-amp_genes_annotated_KIRC_txt-5q35_3
Caption: to 95 in endometrial cancer; 42% were amplification peaks and 58% were deletion peaks; **Supplementary Table 3**

Genes (5): MFN1, ZMAT3, KCNMB3, KCNMB2, GNB4
Column: NIHMS517488-supplement-5.xlsx-amp_genes_annotated_KIRC_txt-3q26_32
Caption: to 95 in endometrial cancer; 42% were amplification peaks and 58% were deletion peaks; **Supplementary Table 3**

Genes (153): COMMD5, CYP11B2, ZNF572, SACK1A, HSF1, NDUFB9, WDR97, ARHGAP39, NDRG1, ZHX2, EEF1D, GPR20, RHPN1, GML, KHDRBS3, RPL8, PSCA, TG, KLHL38, SHARPIN, DSCC1, PUF60, LYPD2, ZFP41, TNFRSF11B, NAPRT, ST3GAL1, SQLE, LY6E, ZHX1, CYP11B1, MRPL13, PARP10, POU5F1B, SLC52A2, ZNF623, JRK, FAM91A1, BOP1, ZNF517, GPAA1, TYW2, TAF2, MTBP, DENND3, SACK1H, MAFA, C8orf82, RECQL4, LY6D, AGO2, LRRC24, SLURP1, VPS28, LRATD2, SLA, DERL1, ZNF696, ZNF251, CYC1, ADGRB1, DEPTOR, GPIHBP1, ANXA13, OPLAH, OC90, HHLA1, C8orf76, NTAQ1, LY6H, FOXH1, TATDN1, TRAPPC9, ZFTRAF1, ENPP2, LYNX1, WASHC5, ZC3H3, MAL2, COL22A1, KCNK9, LRRC14, FBXO32, GPT, SCX, FBXL6, EPPK1, EXT1, ADCK5, SNTB1, ZNF16, MED30, EXOSC4, COLEC10, SPATC1, ASAP1, THEM6, GSDMC, MROH1, TMEM71, TOP1MT, CHRAC1, CCN4, CPSF1, CATSPERQ, SCRIB, CCDC166, RNF139, TBC1D31, CYRIB, PTK2, TIGD5, TMEM65, HAS2, MTSS1, ZNF7, PYCR3, PPP1R16A, DNAAF11, GFUS, MROH6, SLC33A2, PTP4A3, ZFAT, GSDMD, NSMCE2, PLEC, FER1L6, KCNQ3, ADCY8, ZNF707, FAM135B, GRINA, NRBP2, MAF1, COL14A1, C8orf33, DGAT1, GLI4, ZNF250, SLC39A4, HGH1, TONSL, ARC, LY6K, ZNF34, KIFC2, EFR3A, TSNARE1, SLC45A4, SAMD12, MAPK15, SCRT1
Column: NIHMS517488-supplement-5.xlsx-amp_genes_annotated_KIRC_txt-8q24_22
Caption: to 95 in endometrial cancer; 42% were amplification peaks and 58% were deletion peaks; **Supplementary Table 3**

Genes (71): ZNF398, DYNC2I1, GIMAP5, WDR86, TMEM176A, GIMAP7, RBM33, LRRC61, ESYT2, REPIN1, PDIA4, ZNF212, ASB10, ACTR3C, C7orf33, NOM1, RARRES2, PAXIP1, ACTR3B, ZNF775, NCAPG2, PRKAG2, TMUB1, ZNF783, UBE3C, GIMAP8, VIPR2, GBX1, CRYGN, ASIC3, SLC4A2, ZNF282, GIMAP2, ZNF777, KRABD3, GIMAP1-GIMAP5, ZNF425, ABCB8, EN2, INSIG1, TMEM176B, NUB1, ATG9B, ZNF786, GIMAP1, CDK5, LMBR1, GALNT11, AGAP3, ZNF746, CUL1, GALNTL5, FASTK, ZNF862, NOS3, ZNF467, HTR5A, ATP6V0E2, SMARCD3, KCNH2, RHEB, GIMAP6, ABCF2, CHPF2, XRCC2, RNF32, MNX1, LOC728743, CNPY1, GIMAP4, DNAJB6
Column: NIHMS517488-supplement-5.xlsx-amp_genes_annotated_KIRC_txt-7q36_3; NIHMS517488-supplement-5.xlsx-del_genes_annotated_LUSC_txt-7q36_1
Caption: to 95 in endometrial cancer; 42% were amplification peaks and 58% were deletion peaks; **Supplementary Table 3**

Genes (11): ETNK2, LRRN2, KISS1, REN, PIK3C2B, PLEKHA6, SOX13, PPP1R15B, NFASC, CNTN2, GOLT1A
Column: NIHMS517488-supplement-5.xlsx-amp_genes_annotated_KIRC_txt-1q32_1
Caption: to 95 in endometrial cancer; 42% were amplification peaks and 58% were deletion peaks; **Supplementary Table 3**

Genes (263): HEATR6, JMJD6, PVALEF, FAM20A, MILR1, CPSF4L, SEC14L1, SLC38A12, DNAI2, HID1, SMURF2, GRB2, SLC38A10, NARF, HELZ, NUP85, SDK2, CD7, FTSJ3, RAC3, SLC16A5, ATP5PD, MYO15B, LRRC45, NOL11, KCNJ16, CYBC1, SMIM5, CEP95, SRSF2, FBF1, HEXD, TNRC6C, CACNG5, SGSH, ARHGDIA, CSH2, MRPS7, INTS2, MFSD11, PITPNC1, COG1, WBP2, LLGL2, QRICH2, AANAT, CD300C, NPTX1, CSH1, DCXR, FASN, ACE, TBX2, PRR29, STRADA, PECAM1, TIMP2, TMC8, MRPL38, DUS1L, METTL23, ICAM2, CCDC137, KCNH6, JPT1, BIRC5, PRCD, CYGB, FADS6, CYTH1, MED13, RNFT1, KPNA2, SLC16A3, EVPL, RGS9, CD300LD, EIF4A3, PSMC5, SMARCD2, SAP30BP, RPL38, TTYH2, ABCA5, GCGR, TEPSIN, CANT1, P4HB, GPR142, WDR45B, DDX42, POLG2, TRIM47, CACNG1, CDC42EP4, TMEM94, GALK1, TBX4, UBE2O, CDK3, NPB, C17orf58, APPBP2, GPRC5C, PGS1, ENDOV, KCNJ2, ACOX1, BAIAP2, SLC39A11, VCF1, CCDC47, GALR2, CD300LB, OTOP2, LGALS3BP, LRRC37A3, METTL2A, RAB37, CD300E, OGFOD3, GAA, PDE6G, TBCD, ENPP7, SLC26A11, DNAH17, TEX2, SOCS3, ARL16, FOXJ1, FN3K, NDUFAF8, ABCA8, TMC6, RNF213, CHMP6, FN3KRP, SSTR2, MRC2, CACNG4, MXRA7, NACA2, MYADML2, HGS, C1QTNF1, FAAP100, LIMD2, TMEM235, MAP2K6, RECQL5, UNC13D, ST6GALNAC2, PRPSAP1, SRP68, RHBDF2, MCRIP1, MRPL58, FSCN2, NT5C, TANC2, BCAS3, CD79B, TEN1, TLK2, GH2, CEP112, TBC1D16, CD300LF, AMZ2, METRNL, RBFOX3, RAB40B, CD300A, TACO1, SCN4A, USP36, PCYT2, GH1, MAP3K3, OXLD1, RNF157, ZACN, CA4, USH1G, H3-3B, NPLOC4, CCDC40, USP32, PPP1R27, WIPI1, AXIN2, CDR2L, SUMO2, ERN1, GNA13, MGAT5B, NOTUM, MAFG, NHERF1, UTS2R, CSHL1, TK1, GRIN2C, QTGAL, MIF4GD, RPTOR, PRKCA, ABCA6, SLC16A6, SYNGR2, CCDC57, CYB561, ACTG1, GGA3, NAT9, CHCT1, FOXK2, CSNK1D, LMTK1, ABCA10, UBALD2, UNK, SOX9, TSPAN10, GPS1, CASKIN2, ALYREF, SPHK1, CARD14, ARSG, ERLN, SLC25A19, TUBD1, ENGASE, BAHCC1, ARMC7, MRPL12, SLC25A10, IL40, RFNG, TRIM65, KIF19, OTOP3, TSEN54, MTNAP1, SECTM1, KCTD2, BTBD17, FDXR, PYCR1, EXOC7, ANAPC11, DCAF7, ITGB4, APOH, ST6GALNAC1, ASPSCR1, EFCAB3, PSMD12, BRIP1, TEX19, AFMID
Column: NIHMS517488-supplement-5.xlsx-amp_genes_annotated_KIRC_txt-17q25_2
Caption: to 95 in endometrial cancer; 42% were amplification peaks and 58% were deletion peaks; **Supplementary Table 3**

Genes (521): DAP3, INSRR, C2CD4D, SPRR1A, SLC50A1, TMEM79, TAGLN2, CFAP45, OR10K1, PTGS2, NUP210L, UCK2, FMO3, HAX1, NOS1AP, KLHL20, PGLYRP3, ETV3, POU5F1B, NAXE, TSACC, KIAA0040, CFAP126, RXRG, AXDND1, S100A6, MAEL, TMCO1, NIBAN1, VPS72, FCER1A, NBPF10, RIIAD1, SPRR3, KIAA1614, CD1A, RGS4, PGLYRP4, PLEKHO1, XPR1, CENPL, MROH9, GPHRA, AQP10, NBPF11, DNM3, SELL, INTS3, PBXIP1, SRGAP2B, PRDX6, ARHGEF11, C1orf54, CHRNB2, FASLG, H2AC19, SUCO, SH2D1B, SPRR2E, HCN3, PPOX, LCE3D, KCNJ10, UBAP2L, PAQR6, SPRR4, CD244, PRCC, TXNIP, OAZ3, OR10X1, KCNJ9, SLC39A1, ENTREP3, IVL, BCL9, ZNF648, LCE2D, TPR, SCAMP3, CEP350, GOLPH3L, PDZK1, PIAS3, KHDC4, RUMY2, ANKRD35, NTMT2, LCE6A, FLAD1, CREB3L4, FAM20B, RPRD2, CCT3, ANKRD34A, ANGPTL1, SPATA46, PMF1-BGLAP, PEA15, OR10J5, OR10K2, PPIAL4D, IFI16, POLR3GL, APOBEC4, TADA1, SNAPIN, PPIAL4G, FCRL3, XCL2, RNASEL, HMCN1, FCGR1A, FCRL5, CRNN, GORAB, ARHGEF2, C1orf56, TNFSF4, CD1D, FMO2, IER5, POU2F1, S100A7A, TOR3A, S100A8, PFDN2, NPL, ALDH9A1, SLAMF8, BNIPL, SLC9C2, TNFSF18, APCS, SPRR2D, SPRR2G, SCNM1, MEX3A, RAB13, FMO1, LIX1L, LMX1A, STX6, H4C15, SLAMF6, H2BC18, TBX19, UAP1, SMCP, ATF6, METTL18, MSTO1, RUMY4, LCE5A, LCE2C, FMO4, PEAR1, DPT, EDEM3, SLAMF9, DCAF6, LCE2A, COP1, S100A4, APH1A, TRIM46, TPM3, OR10R2, SEMA6C, BLZF1, MRPL24, PSMD4, S100A7, KPRP, CREG1, SPRR2B, USF1, MGST3, ADAM15, GJA8, TCHH, C1orf105, LAMC1, FCRL2, CRCT1, JTB, LENEP, ARHGAP30, KCNN3, PPIAL4C, TNFAIP8L2-SCNM1, ADCY10, PIGM, MTMR11, GLMP, LY9, CLK2, GPATCH4, PRG4, GJA5, CGN, NBPF15, NTRK1, CTSS, ETV3L, IQGAP3, ILDR2, METTL25B, PPIAL4E, ACKR1, MYOC, PDE4DIP, ISG20L2, PAPPA2, OR6N2, DUSP12, MTX1, SLAMF1, LHX4, ANKRD45, SPRR1B, FCGR2C, PI4KB, FAM163A, C1orf21, DUSP23, HAPLN2, DEDD, MEF2D, B4GALT3, GPA33, THBS3, SELENBP1, LAMTOR2, ZNF687, SLAMF7, HORMAD1, FCRLA, ZBTB7B, H2BC21, COLGALT2, TOR1AIP2, FDPS, LCE1A, DCAF8, TTC24, CD160, DCST1, VAMP4, GATAD2B, C1orf226, GLUL, NOTCH2, LELP1, LCE1F, CD84, PRRX1, TCHHL1, ANXA9, H2AC20, CRTC2, PRPF3, KIFAP3, S100A14, SEC16B, NDUFS2, IVNS1ABP, POLR3C, GON4L, SEC22B, ACBD6, CRP, SCYL3, KPLCE, FCGR3B, LMNA, LCE3B, NPR1, TOMM40L, ITGA10, GABPB2, NBPF9, PEX19, CD1B, PRUNE1, USP21, S100A10, CELF3, RUSC1, NPHS2, RGS16, LCE1C, HSD17B7, BCAN, RASAL2, MUC1, COPA, SLC19A2, SF3B4, SELE, GBA1, CA14, DARS2, LTAP1, PEX11B, SPTA1, F5, PSMB4, TIPRL, ENSA, SDHC, OTUD7B, ITLN2, GPR52, UBQLN4, OR6Y1, LCE3C, EFNA1, BOLA1, RXFP4, MPC2, S100A13, VSIG8, ADAMTSL4, ATP1A2, F11R, AIM2, MNDA, BGLAP, S100A11, SPRR2A, ATP8B2, IGSF9, CCDC181, ADAMTS4, SWT1, NUDT17, LYSMD1, FCRL4, OR6P1, BRINP2, H3C13, FCRL1, PRR9, POGK, TARS2, RFX5, TIPE2, LRRC71, RGL1, OR6K3, RIT1, ATP1A4, HSPA6, VPS45, S100A2, TRMT1L, PDC, THEM5, CTSK, SV2A, OR6K2, S100A9, DHX9, QSOX1, CD1E, S100A1, ARNT, CASQ1, ACP6, S100A3, SNX27, ODR4, CD1C, OR10J1, SEMA4A, SHCBP1L, RHBG, GPHRB, UHMK1, CCDC190, LAMC2, TNR, LCE3E, PMVK, PIP5K1A, CADM3, SERPINC1, DDR2, ATP1B1, MRPS14, OR10T2, RNF2, NHLH1, TOR1AIP1, PBX1, YY1AP1, VHLL, LCE1D, PRKAB2, CACYBP, TSTD1, PLA2G4A, FCER1G, OR10Z1, ANP32E, OLFML2B, RGS5, CD48, SMG7, NR1I3, DENND4B, PKLR, LCE1B, PIGC, OR6K6, CIART, ITLN1, RORC, IL6R, CDC42SE1, MRPL9, GPR161, PRRC2C, RPS27, TMOD4, ILF2, APOA2, CHTOP, EFNA4, NCSTN, METTL13, S100A16, LCE2B, FLG2, TEX35, FIRRM, RGSL1, LINGO4, ARPC5, RCSD1, SSR2, SELP, ASTN1, SOAT1, FCRLB, RALGPS2, DCST2, SYT11, SFT2D2, XCL1, MR1, LCE3A, CFAP141, H3C15, UBE2Q1, PYHIN1, SPRR2F, VANGL2, NES, SMG5, SHE, LRRC52, NMNAT2, KLHDC9, TNN, FMO5, CERS2, S100A5, RBM8A, KIRREL1, IGSF8, SLC27A3, NME7, FCGR3A, KRTCAP2, HRNR, NUF2, S100A12, THEM4, CD247, EFNA3, FCGR2A, PPIAL4A, RC3H1, ZBTB37, PMF1, TUFT1, CD5L, FCRL6, SLC25A44, RPTN, DPM3, PCP4L1, FCGR2B, SH2D2A, ADAR, FLG, MPZL1, ABL2, NCF2, HJV, RGS8, MRPS21, NIT1, H2AC21, ECM1, POGZ, UFC1, MINDY1, RNF115, NBPF14, TEDDM1, CRABP2, MPZ, LCE1E, OR6N1, MLLT11, TSEN15, LCE4A, FAM78B
Column: NIHMS517488-supplement-5.xlsx-amp_genes_annotated_KIRC_txt-1q21_3
Caption: to 95 in endometrial cancer; 42% were amplification peaks and 58% were deletion peaks; **Supplementary Table 3**

Genes (5): RSPH9, GTPBP2, MAD2L1BP, VEGFA, MRPS18A
Column: NIHMS517488-supplement-5.xlsx-amp_genes_annotated_KIRC_txt-6p21_1
Caption: to 95 in endometrial cancer; 42% were amplification peaks and 58% were deletion peaks; **Supplementary Table 3**

Genes (60): IDH3G, ABCD1, NAA10, FAM50A, ATP2B3, IRAK1, SLC10A3, FAM3A, F8A2, RAB39B, ARHGAP4, SMIM9, RPL10, OPN1MW, PDZD4, CLIC2, BCAP31, RENBP, MECP2, MPP1, SSR4, EMD, TMLHE, GAB3, TMEM187, BGN, LAGE3, PNCK, G6PD, H2AB2, DNASE1L1, GDI1, DKC1, OPN1LW, IKBKG, PLXNB3, HCFC1, L1CAM, SRPK3, FLNA, CTAG1B, OPN1MW2, TKTL1, SLC6A8, BRCC3, ATP6AP1, AVPR2, F8A1, PLXNA3, CMC4, TEX28, DUSP9, VBP1, UBL4A, MTCP1, H2AB1, CCNQ, CTAG2, F8, FUNDC2
Column: NIHMS517488-supplement-5.xlsx-amp_genes_annotated_KIRC_txt-Xq28_1
Caption: to 95 in endometrial cancer; 42% were amplification peaks and 58% were deletion peaks; **Supplementary Table 3**

Genes (199): SLC35F3, OR2T27, ENAH, OR2M5, CDC42BPA, ZNF695, ZBTB18, GPATCH2, CAPN2, OR2T4, TAF5L, CHRM3, GCSAML, OR14C36, OR2T5, MARK1, SIPA1L2, ADSS2, H3-4, CATSPERE, TTC13, COA6, NVL, PGBD5, COX20, HNRNPU, SPATA17, H2AC25, OR1C1, FBXO28, PLD5, WDR64, ACTN2, IBA57, NUP133, DNAH14, OR2L8, OR11L1, PYCR2, DEGS1, CNIH4, OR2L13, OR14A16, EGLN1, OR2L3, OR2M2, SCCPDH, SUSD4, MIXL1, EPHX1, DUSP10, ACBD3, GGPS1, OR2C3, LGALS8, AGT, HHIPL2, OR2AK2, GREM2, KCNK1, MRPL55, CNST, PARP1, ACTA1, LEFTY2, COQ8A, STUM, SDE2, EDARADD, GNG4, C1orf198, CNIH3, OR2L2, ITPKB, ZNF692, CCSAP, COG2, PCNX2, RGS7, DISC1, EXOC8, NID1, OR14I1, H2BC26, TOMM20, RNF187, ARF1, EPRS1, BPNT1, RBM34, AHCTF1, ZNF678, RHOU, MIA3, FSAF1, TGFB2, OR2M3, PRSS38, TAF1A, OR2T8, SPMIP3, ZNF672, LYPLAL1, SPRTN, RAB3GAP2, CHML, TLR5, HLX, KIF26B, ERO1B, LYST, C1orf115, ARV1, OBSCN, LEFTY1, OR13G1, B3GALNT2, TP53BP2, JMJD4, GJC2, OR2M7, OR2T1, C1orf35, FH, OR2G3, HEATR1, BROX, ZNF496, TRIM67, FAM89A, VN1R5, AIDA, ZNF670, TRIM11, WNT3A, CEP170, TRIM17, MAP10, MTR, GPR137B, OR2T35, SH3BP5L, CCDC185, OR6F1, ESRRG, MAP1LC3C, CAPN9, NTPCR, FAM177B, ZNF669, SDCCAG8, FMN2, TSNAX, OR2M4, WDR26, OR2G6, OR2T2, SNAP47, OPN3, SRP9, OR2T11, OR2T29, TRIM58, OR2B11, ABCB10, OR2T12, H3-3A, OR2G2, RRP15, GNPAT, SLC30A10, PGBD2, GALNT2, OR2T6, RAB4A, PSEN2, KMO, DRC8, WNT9A, OR2T34, OR2T33, ZNF124, OR2T10, ZP4, URB2, EXO1, CAPN8, OR2T3, DESI2, LIN9, IARS2, NLRP3, TMEM63A, TFB2M, TARBP1, OR2W3, DISP1, TBCE, GUK1
Column: NIHMS517488-supplement-5.xlsx-amp_genes_annotated_KIRC_txt-1q43
Caption: to 95 in endometrial cancer; 42% were amplification peaks and 58% were deletion peaks; **Supplementary Table 3**

Genes (32): FAM81B, LNPEP, LIX1, RHOBTB3, POU5F2, KIAA0825, CAST, RIOK2, NUDT12, GLRX, ELL2, SPATA9, PCSK1, MCTP1, MACIR, RGMB, ARB2A, GIN1, SLF1, SLCO4C1, ST8SIA4, ERAP2, SLCO6A1, PAM, FAM174A, GPR150, RFESD, SKIC3, ERAP1, ARSK, NR2F1, PPIP5K2
Column: NIHMS517488-supplement-5.xlsx-amp_genes_annotated_KIRC_txt-5q15
Caption: to 95 in endometrial cancer; 42% were amplification peaks and 58% were deletion peaks; **Supplementary Table 3**

Genes (38): RAD52, CCDC77, RAD51AP1, NRIP2, FKBP4, SLC6A13, ERC1, GALNT8, TSPAN9, CRACR2A, KCNA6, RHNO1, PARP11, IQSEC3, DCP1B, KCNA1, NDUFA9, CACNA2D4, ADIPOR2, WNT5B, KCNA5, NINJ2, AKAP3, FERRY3, DYRK4, ITFG2, WNK1, LRTM2, TIGAR, FOXM1, TEAD4, CACNA1C, TULP3, FGF6, SLC6A12, FGF23, B4GALNT3, FBXL14
Column: NIHMS517488-supplement-5.xlsx-amp_genes_annotated_KIRC_txt-12p13_32
Caption: to 95 in endometrial cancer; 42% were amplification peaks and 58% were deletion peaks; **Supplementary Table 3**

Genes (25): DEFB124, TPX2, DUSP15, ID1, FOXS1, DEFB115, CCM2L, XKR7, TM9SF4, DEFB123, COX4I2, MCTS2, DEFB118, HM13, DEFB121, PLAGL2, MYLK2, POFUT1, KIF3B, HCK, REM1, DEFB116, TTLL9, PDRG1, DEFB119
Column: NIHMS517488-supplement-5.xlsx-amp_genes_annotated_LAML_txt-20q11_21
Caption: to 95 in endometrial cancer; 42% were amplification peaks and 58% were deletion peaks; **Supplementary Table 3**

Genes (46): CTSS, VPS72, RPRD2, ANP32E, CGN, PSMD4, GABPB2, APH1A, VPS45, PI4KB, PRPF3, SELENBP1, SCNM1, RFX5, CIART, ZNF687, MLLT11, ANXA9, MRPS21, BNIPL, ENSA, TARS2, CA14, ECM1, CDC42SE1, HORMAD1, TNFAIP8L2-SCNM1, GOLPH3L, C1orf54, PRUNE1, CERS2, TUFT1, C1orf56, ARNT, MINDY1, CTSK, PLEKHO1, PIP5K1A, POGZ, PSMB4, OTUD7B, TIPE2, LYSMD1, TMOD4, ADAMTSL4, SEMA6C
Column: NIHMS517488-supplement-5.xlsx-amp_genes_annotated_LUAD_txt-1q21_3
Caption: to 95 in endometrial cancer; 42% were amplification peaks and 58% were deletion peaks; **Supplementary Table 3**

Genes (6): UBL4A, G6PD, LAGE3, PLXNA3, FAM3A, SLC10A3
Column: NIHMS517488-supplement-5.xlsx-amp_genes_annotated_LUAD_txt-Xq28
Caption: to 95 in endometrial cancer; 42% were amplification peaks and 58% were deletion peaks; **Supplementary Table 3**

Genes (12): SEC62, LRRIQ4, SKIL, SLC7A14, SAMD7, GPR160, CLDN11, LRRC31, PHC3, MYNN, LRRC34, ACTRT3
Column: NIHMS517488-supplement-5.xlsx-amp_genes_annotated_LUAD_txt-3q26_2
Caption: to 95 in endometrial cancer; 42% were amplification peaks and 58% were deletion peaks; **Supplementary Table 3**

Genes (10): IKBKB, VDAC3, POLB, ANK1, DKK4, GPAT4, PLAT, SLC20A2, AP3M2, NKX6-3
Column: NIHMS517488-supplement-5.xlsx-amp_genes_annotated_LUAD_txt-8p11_21
Caption: to 95 in endometrial cancer; 42% were amplification peaks and 58% were deletion peaks; **Supplementary Table 3**

Genes (8): FGF4, FGF19, LTO1, FGF3, MRGPRF, MRGPRD, TPCN2, MYEOV
Column: NIHMS517488-supplement-5.xlsx-amp_genes_annotated_LUAD_txt-11q13_3
Caption: to 95 in endometrial cancer; 42% were amplification peaks and 58% were deletion peaks; **Supplementary Table 3**

Genes (8): EFCAB9, UBTD2, FBXW11, DUSP1, STK10, SH3PXD2B, NEURL1B, ERGIC1
Column: NIHMS517488-supplement-5.xlsx-amp_genes_annotated_LUAD_txt-5q35_1
Caption: to 95 in endometrial cancer; 42% were amplification peaks and 58% were deletion peaks; **Supplementary Table 3**

Genes (7): OS9, CYP27B1, EEF1AKMT3, AGAP2, TSFM, METTL1, TSPAN31
Column: NIHMS517488-supplement-5.xlsx-amp_genes_annotated_LUAD_txt-12q14_1
Caption: to 95 in endometrial cancer; 42% were amplification peaks and 58% were deletion peaks; **Supplementary Table 3**

Genes (26): NPBWR2, ABHD16B, C20orf204, DNAJC5, SLC2A4RG, TNFRSF6B, ARFRP1, SAMD10, RGS19, ZBTB46, RTEL1, STMN3, LKAAEAR1, PCMTD2, TPD52L2, SOX18, OPRL1, PRPF6, FNDC11, TCEA2, LIME1, MYT1, HELZ2, ZNF512B, GMEB2, UCKL1
Column: NIHMS517488-supplement-5.xlsx-amp_genes_annotated_LUAD_txt-20q13_33
Caption: to 95 in endometrial cancer; 42% were amplification peaks and 58% were deletion peaks; **Supplementary Table 3**

Genes (52): CCDC137, C1QTNF1, ENPP7, DCXR, PDE6G, TSPAN10, LRRC45, PVALEF, NPLOC4, ARL16, RNF213, SLC25A10, FAAP100, GCGR, GAA, SGSH, ANAPC11, LMTK1, MYADML2, TEPSIN, TBC1D16, ACTG1, CHMP6, EIF4A3, SLC38A10, ARHGDIA, OXLD1, PYCR1, FSCN2, NDUFAF8, RBFOX3, ALYREF, NPB, MRPL12, MCRIP1, HGS, CARD14, ENDOV, NPTX1, CCDC40, RPTOR, MAFG, NOTUM, PPP1R27, SLC26A11, ASPSCR1, RAC3, P4HB, PCYT2, ENGASE, BAIAP2, BAHCC1
Column: NIHMS517488-supplement-5.xlsx-amp_genes_annotated_LUAD_txt-17q25_3
Caption: to 95 in endometrial cancer; 42% were amplification peaks and 58% were deletion peaks; **Supplementary Table 3**

Genes (64): SMAP2, SLC2A1, SZT2, ELOVL1, ZNF684, COL9A2, PPCS, CDC20, ZMYND12, PABPC4, EDN2, SVBP, MFSD2A, GJA9, MED8, NT5C1A, PPT1, SLFNL1, KCNQ4, RHBDL2, BMP8A, PPIE, TIE1, MYCBP, MPL, CAP1, CCDC30, CFAP57, CLDN19, ZFP69B, ZFP69, C1orf50, TMCO2, TRIT1, TMEM125, HEYL, ZMPSTE24, BMP8B, CTPS1, NDUFS5, P3H1, GUCA2B, RIMS3, NFYC, HYI, GUCA2A, ZNF691, OXCT2, RIMKLA, CFAP144, HPCAL4, MACF1, EBNA1BP2, PTPRF, RLF, ERMAP, YBX1, C1orf210, EXO5, CITED4, PPIH, AKIRIN1, HIVEP3, FOXJ3
Column: NIHMS517488-supplement-5.xlsx-amp_genes_annotated_LUAD_txt-1p34_2
Caption: to 95 in endometrial cancer; 42% were amplification peaks and 58% were deletion peaks; **Supplementary Table 3**

Genes (96): CCND3, KCNK17, TREM2, TMEM217, MOCS1, TBC1D22B, DNAH8, RPL7L1, SRSF3, SLC26A8, TREML2, PIM1, PEX39, CLPS, APOBEC2, KLHDC3, KCNK5, ABCC10, TREML1, GLO1, ZNF318, CPNE5, PI16, CNPY3, PRPH2, C6orf89, NFYA, KIF6, CUL9, ZFAND3, MRPL2, PGC, LHFPL5, CMTR1, GLP1R, FOXP4, USP49, UNC5CL, PPIL1, TFEB, PEX6, ETV7, RNF8, CUL7, BICRAL, TTBK1, DAAM2, MTCH1, TSPO2, SRPK1, SAYSD1, PXT1, PPP2R5D, MDGA1, BNIP5, CLPSL2, LRFN2, GUCA1A, MRPS10, CLPSL1, MDFI, PTCRA, TREML4, KCTD20, FRS3, TREM1, RRP36, CCDC167, STK38, SRF, PNPLA1, TRERF1, KCNK16, SLC22A7, MAPK13, FGD2, NCR2, BYSL, MAPK14, DLK2, CRIP3, BTBD9, MED20, OARD1, MEA1, GUCA1B, KLC4, TAF8, TOMM6, UBR2, PTK7, GNMT, TBCC, C6orf132, PRICKLE4, DNPH1
Column: NIHMS517488-supplement-5.xlsx-amp_genes_annotated_LUAD_txt-6p21_1
Caption: to 95 in endometrial cancer; 42% were amplification peaks and 58% were deletion peaks; **Supplementary Table 3**

Genes (66): CHLSN, RBAK-RBAKDN, CCZ1, USP42, PSMG3, FAM20C, ZFAND2A, FSCN1, SNX8, INTS1, INTS15, CYP2W1, PMS2, EIF3B, MMD2, NUDT1, DAGLB, TNRC18, PDGFA, COX19, AMZ1, PRKAR1B, RADIL, CARD11, MAD1L1, CHST12, FBXL18, MICALL2, GET4, ELFN1, GNA12, ACTB, SUN1, ZNF853, CCZ1B, OCM, RBAK, PAPOLB, RSPH10B2, LFNG, FOXK1, ZDHHC4, TMEM184A, SLC29A4, EIF2AK1, CYTH3, UNCX, GPER1, COL28A1, IQCE, GRID2IP, MAFK, ZNF12, RNF216, AP5Z1, DNAAF5, BRAT1, KDELR2, GPR146, AIMP2, TTYH3, MIOS, WIPI2, ADAP1, MRM2, C1GALT1
Column: NIHMS517488-supplement-5.xlsx-amp_genes_annotated_LUAD_txt-7p22_1
Caption: to 95 in endometrial cancer; 42% were amplification peaks and 58% were deletion peaks; **Supplementary Table 3**

Genes (77): OR2M7, ZNF124, MAP1LC3C, KMO, CNST, OR2B11, OR2T3, OR2W3, OR1C1, ZNF692, OR2T29, OR2M3, OR2T12, OR11L1, OR2T8, OR2G3, OR14A16, OR14C36, OR14I1, OPN3, TRIM58, SCCPDH, OR2C3, FMN2, OR2T10, WDR64, OR2T1, OR2T6, OR2T34, HNRNPU, ZNF672, KIF26B, OR2T2, COX20, FH, TFB2M, PGBD2, OR2T35, ZNF496, OR2L13, OR2L2, SPMIP3, OR2T33, PLD5, OR2G6, ZNF670, ZNF695, CATSPERE, DESI2, EXO1, OR2T27, CEP170, DRC8, OR13G1, OR2T11, OR2T5, CHML, RGS7, ADSS2, OR2L8, VN1R5, GCSAML, AHCTF1, OR2T4, ZNF669, OR2M5, OR2M4, OR6F1, OR2G2, SDCCAG8, OR2M2, OR2AK2, OR2L3, SH3BP5L, NLRP3, GREM2, ZBTB18
Column: NIHMS517488-supplement-5.xlsx-amp_genes_annotated_LUAD_txt-1q44
Caption: to 95 in endometrial cancer; 42% were amplification peaks and 58% were deletion peaks; **Supplementary Table 3**

Genes (22): DAB2, NIPBL, UGT3A2, OSMR, RANBP3L, UGT3A1, RICTOR, SLC1A3, CAPSL, SPEF2, LIFR, FYB1, GDNF, LMBRD2, C9, PRLR, NUP155, EGFLAM, WDR70, NADK2, IL7R, CPLANE1
Column: NIHMS517488-supplement-5.xlsx-amp_genes_annotated_LUAD_txt-5p13_2
Caption: to 95 in endometrial cancer; 42% were amplification peaks and 58% were deletion peaks; **Supplementary Table 3**

Paper: PMC3966983 (part 3 of 12)
